Paper: PMC7983245
Source: Rummagene, which extracts columns of genes from supplementary tables. Genes are given as human symbols even where the study used another organism, and not in the table's order.

Column: sj-xlsx-2-cix-10.1177_11769351211002494.xlsx-Table_S3_Model_gene_sets-Unnamed_2
Caption: sj-xlsx-2-cix-10.1177_11769351211002494 – Supplemental material for Pan-Cancer Transcriptional Models Predicting Chemosensitivity in Human Tumors  Click here for additional data file
Genes (131): DUSP2, SMU1, LHX3, VTI1B, LGR5, JMJD8, CAPN9, ZNF143, MYH6, CREBL2, RAP2A, RNF111, TBC1D22B, FXYD4, SEC61B, KRT73, PDCD1LG2, DOK5, METTL1, PRR15, COL6A5, AKR1C2, PLCXD3, SOAT2, LGMN, SPATS2, IMPA1, RPL31, IFNG, SETD1A, SERPINA10, PRDM2, SLC38A10, PDE4B, FRMD4A, TMEM64, SYK, PDE10A, SFXN1, FIBCD1, COL9A2, ZNF688, PHPT1, VAT1, RBPMS2, CD70, ZNF697, CCT6A, EIF2S3, MAMLD1, MAPKBP1, SH2B3, CPS1, CDC25B, SLC12A9, CENPQ, CCDC102B, IGF1, TNFRSF9, CLDND1, C3AR1, RAG2, SLITRK1, ZFP42, ING1, C7orf57, TMEM204, RASL11A, IL38, UGGT2, RARG, EEF1A1, ANKRD49, SCNN1B, SPHK1, SERPINB10, MSX1, PACS2, KEL, FNIP2, CPOX, TBR1, IL31RA, PENK, LILRB4, TNK2, RNGTT, ZNF619, GPATCH1, APOBEC3D, STRA6, BLTP2, QTRT1, SNX3, PKD2L1, CD52, MRPL22, PRSS36, IGLL1, SAMD4B, CSDC2, ARHGEF15, APOL6, GPC1, NCALD, MAP3K10, CASK, CORO6, IFRD1, FAM3A, CEACAM21, RTP3, FKBP8, PPM1M, SIRPA, TMC8, APOA5, SLFN11, EPHX1, FITM1, ATXN10, MOV10, HBB, DDB2, RHBDD3, AGAP1, SHROOM3, SIRT2, MUC12, COX7A1, ZBTB32

Column: sj-xlsx-2-cix-10.1177_11769351211002494.xlsx-Table_S3_Model_gene_sets-Unnamed_4
Caption: sj-xlsx-2-cix-10.1177_11769351211002494 – Supplemental material for Pan-Cancer Transcriptional Models Predicting Chemosensitivity in Human Tumors  Click here for additional data file
Genes (23): SLC35A2, TMC4, CNPPD1, MYO5B, SLC25A45, ZNF91, BCAT1, PDLIM4, CALCOCO1, ABHD11, STOML2, NEBL, DDX50, CLDN3, SALL4, QKI, TASOR, SLFN11, ZDHHC9, LRRC8C, BSPRY, TFF3, METAP2

Column: sj-xlsx-2-cix-10.1177_11769351211002494.xlsx-Table_S3_Model_gene_sets-Unnamed_6
Caption: sj-xlsx-2-cix-10.1177_11769351211002494 – Supplemental material for Pan-Cancer Transcriptional Models Predicting Chemosensitivity in Human Tumors  Click here for additional data file
Genes (173): TCEAL1, CRYAB, EPS8L1, SERPINB1, LYRM2, MAP1S, OSBPL10, NSUN5, SLBP, ZMAT3, FGF22, METTL21C, DAPK3, MAEL, IFT74, EXOSC6, SHC1, PPP2R5A, HS3ST3B1, ZNF239, CFTR, PEAR1, RALGAPB, DNAH1, IRGM, ARAP3, CTDP1, SLIT2, CAPS2, CCDC50, SNTG2, TMEM61, FAM186A, MRPS16, P2RY6, HOXD10, MAD1L1, TEAD2, CD33, GABRA5, ARMCX2, INTS4, CTNS, NLK, SLC25A48, ZNF503, COX6A2, TRAPPC8, PLEKHM1, ZDHHC4, PSMG3, THG1L, CPVL, ARHGEF17, MRPL52, SEMA4C, PDLIM1, MAMDC2, DNAI7, PAG1, CDC20B, PTPRE, HYOU1, EPHB4, ZNF611, NCR1, RNF10, HOXD13, MTHFD1, TTC31, GAK, CYP4F22, PANK4, LGSN, NHLRC2, IER3, OXER1, ABI3BP, RARB, MS4A3, CAD, EGR1, TIE1, PIGL, DNER, FAM47C, METTL17, DSG2, NKAIN4, SPATA13, SCMH1, DUSP10, GCA, PEG10, RFX2, TPP1, CYP3A43, GABRA2, PODNL1, WLS, USHBP1, NPM1, SFXN1, IL20, PRMT5, FOXP2, DSEL, DCLK3, PDE6D, TMEM217, SLC26A3, EPHB2, TCF7L2, IRF2BPL, ZNF346, CCNL2, MFAP5, EEFSEC, STOML2, ASS1, OXA1L, TYW3, SLC15A4, NRP2, DCC, FIGNL1, DVL1, PLEKHG3, CYP2W1, NAV2, MRPL41, GK, TMEM25, TAOK3, MAEA, TRIM48, SULF1, SMOC2, ZNF511, LTB4R2, MAGEE1, ANK1, ZNF354C, PANX3, ENTPD5, MAP3K13, LGALS8, ACBD4, GUCY2C, AIFM2, DMWD, SMYD2, DMRTA1, TERT, CBLC, PRRG4, AKAP3, TMEM41B, ATP6V1E1, STX19, CMAS, NAP1L4, DDX27, STXBP2, ELOVL7, RPS27A, MRPL20, WFDC5, TXNDC2, FNDC1, ROR1, NT5C, ZDHHC23

Column: sj-xlsx-2-cix-10.1177_11769351211002494.xlsx-Table_S3_Model_gene_sets-Unnamed_8
Caption: sj-xlsx-2-cix-10.1177_11769351211002494 – Supplemental material for Pan-Cancer Transcriptional Models Predicting Chemosensitivity in Human Tumors  Click here for additional data file
Genes (58): PHF5A, ABCB1, RTN4R, GUCA2A, GSTA3, ZBTB35, SLC26A3, PSMA4, FN3KRP, MGMT, GABRA2, MRPS2, ZCCHC2, ATF1, SH3BP5, SLC35F2, RUNDC3B, NDP, DNAJC7, SALL4, SYTL2, NT5DC1, IER3IP1, DYNLRB2, LRP2, DTNA, MAN1A1, KCNK12, CD1C, TLCD3A, ZNF354A, ZNF618, RORA, ANKRD28, FAM110B, NOVA1, PHF8, SLITRK1, NIPAL3, ZNF619, TCEA3, CKMT2, POLDIP3, NPM3, MAGEC2, TIAL1, MTO1, NUP50, TBC1D2B, KCTD2, PAMR1, OBSCN, PPP1R26, HSPA4L, BMERB1, NFATC1, SNRNP48, FUBP3

Column: sj-xlsx-2-cix-10.1177_11769351211002494.xlsx-Table_S3_Model_gene_sets-Unnamed_10
Caption: sj-xlsx-2-cix-10.1177_11769351211002494 – Supplemental material for Pan-Cancer Transcriptional Models Predicting Chemosensitivity in Human Tumors  Click here for additional data file
Genes (61): C9orf85, RNF19B, MOV10, SLC26A3, EWSR1, ZFYVE16, ULBP2, NYX, PPP1R14D, POR, INSL5, AQP11, TRERF1, FASN, PRP4K, HSPA4L, RORA, PKN3, ASPA, ARMC1, ZHX3, IL27RA, SNRPB, MRPL36, CDR2L, HARBI1, SLC7A10, FRMD3, SENP8, LYRM1, SCG5, CHCHD3, SLC35F5, CALM1, ASCC3, DLX4, KCTD21, CNTROB, SLC22A17, NDRG4, SLFN11, SMU1, MTA1, TASOR, BFAR, TBX10, TBXAS1, CACNA2D3, MTO1, C1orf105, DNAAF1, REXO4, EIF5A, SLC75A1, ADAM8, SOX7, STOML1, PGC, RRAGB, LRRC32, MAPRE3

Column: sj-xlsx-2-cix-10.1177_11769351211002494.xlsx-Table_S3_Model_gene_sets-Unnamed_12
Caption: sj-xlsx-2-cix-10.1177_11769351211002494 – Supplemental material for Pan-Cancer Transcriptional Models Predicting Chemosensitivity in Human Tumors  Click here for additional data file
Genes (48): MEGF9, TFB1M, CSTL1, CABYR, DYNLRB2, CTSC, SH3BP5, GCDH, RNF2, DCTD, GSTA1, SH2B3, ATP8B4, PRUNE2, CCT6A, NPR1, PPTC7, XYLT1, WRNIP1, SPARCL1, DCUN1D5, GANC, CSNK2A2, ANAPC10, NPM3, BCAT2, GDF11, CEP78, ARL5A, RABGGTB, TTC7B, PM20D2, RORA, TBX3, SEC14L1, CACNG4, HSPA4L, SLC22A17, METAP2, METAP1, SLFN11, ACBD3, LAMP1, CTSF, ZFTRAF1, FAIM2, DAZAP1, SCO1

Column: sj-xlsx-2-cix-10.1177_11769351211002494.xlsx-Table_S3_Model_gene_sets-Unnamed_14
Caption: sj-xlsx-2-cix-10.1177_11769351211002494 – Supplemental material for Pan-Cancer Transcriptional Models Predicting Chemosensitivity in Human Tumors  Click here for additional data file
Genes (92): RASL10A, OSR2, USP13, ALAS1, ROS1, COX5A, NCSTN, NSMAF, AADAC, FABP4, CSF1, FLNA, CCT6A, DQX1, TRIM9, BRWD3, LMTK2, SKP1, SHMT2, EGR1, MACIR, MGP, MYO10, SRC, PIWIL1, AK7, ARHGAP12, RBM38, FOXO4, DPAGT1, KIF17, GPR153, LDOC1, MRPS9, IL6, ATP1A1, ME2, MRPL44, PCSK5, NARS1, NPL, SFXN4, CYP2B6, HSPB8, NDUFS1, VTI1B, ZNF354C, CEP15, POR, TRIO, APOBEC3A, TBC1D21, KLHDC8A, GALNT10, SYNM, ZZEF1, CNN3, ZNF276, XRRA1, PGM2, EXOC7, CIB4, ZFP36L1, GALC, RRAD, WNT1, APCDD1, MPST, DYNC1H1, TAS2R16, NETO1, USP46, MRPS25, CA2, IL13RA2, SUSD4, TAB3, TCEAL4, GUK1, ABHD6, VWA7, CFI, MAP6D1, ZCCHC4, HAPSTR1, ARCN1, GPHA2, EN1, LAMA1, RCBTB1, ACTMAP, ITGAD

Column: sj-xlsx-2-cix-10.1177_11769351211002494.xlsx-Table_S3_Model_gene_sets-Unnamed_16
Caption: sj-xlsx-2-cix-10.1177_11769351211002494 – Supplemental material for Pan-Cancer Transcriptional Models Predicting Chemosensitivity in Human Tumors  Click here for additional data file
Genes (78): CATSPERG, PODNL1, POLR2B, LRCH2, CACNA2D1, ARSB, CNOT12, SLFNL1, DNAJC8, PRAMEF12, SLC31A2, JAK2, TACR3, MSH3, IL5, MBL2, MYO1B, SLC46A3, COXFA4L3, ISM1, IP6K1, MTSS1, TNIP1, C12orf42, CTDSP1, GGT5, CFAP107, RSRC1, SLC30A5, WDR88, HCN3, FAM107A, CREB3L3, ITK, CLIC2, SSR3, PDCD10, SHKBP1, FBXO45, ACTA2, FAM216B, CCR3, ATP13A5, HNRNPCL1, LILRB5, PPP1R8, ENPP6, RASSF8, WFDC11, PDE7B, CNKSR3, TACC2, KDM1B, FUZ, MYOM3, TBX22, AZIN1, SAMD14, CARD18, ARRDC2, KPNA6, SQLE, ALCAM, CDC42, AXIN2, KNDC1, PPP2R2C, CLEC4F, NANOS2, RGS22, ZCCHC24, MYCT1, OPN4, CST4, MFAP4, HMGCS1, KRABD3, NEB

Column: sj-xlsx-2-cix-10.1177_11769351211002494.xlsx-Table_S3_Model_gene_sets-Unnamed_18
Caption: sj-xlsx-2-cix-10.1177_11769351211002494 – Supplemental material for Pan-Cancer Transcriptional Models Predicting Chemosensitivity in Human Tumors  Click here for additional data file
Genes (31): HADHB, FSTL1, SLC75A1, GOPC, PRR15L, ERI2, NEBL, VSIG10, AGFG2, FNIP2, WDFY2, PIK3CD, YARS2, MACROH2A2, GALNT14, EEF1A1, KALRN, TRIM24, SLC7A7, SPON2, DSE, CCR8, POR, ITPRIP, OPRD1, SLFN11, SNX3, OR2B6, RHOU, RIMKLA, PALB2

Column: sj-xlsx-2-cix-10.1177_11769351211002494.xlsx-Table_S3_Model_gene_sets-Unnamed_20
Caption: sj-xlsx-2-cix-10.1177_11769351211002494 – Supplemental material for Pan-Cancer Transcriptional Models Predicting Chemosensitivity in Human Tumors  Click here for additional data file
Genes (49): RAB11FIP2, BOC, C3orf38, ARHGAP21, DECR1, ALG12, LRRC8D, FBP1, ZNF600, ERCC4, RAB26, SEC14L3, GDPD1, TTI2, SLC7A5, ACAA1, ERAL1, CTSW, ALPP, TEC, BMP4, AP4E1, NPTN, GLYCTK, BTF3L4, USP31, GPR107, TMEM50B, SLC5A12, NEURL2, SH3PXD2A, MGMT, PACC1, TAF1B, PHF5A, MTX2, CNOT3, SULT1C2, SPRN, ZNF69, MSC, TFB1M, CXXC5, KLF6, NPR2, CTU2, HYAL2, NME7, CCDC159
